Paper: PMC3048570
Gene lists read by software from the paper's tables and supplementary files (Rummagene). Names were converted to human gene symbols, whatever the organism studied; row order is not kept.

Column: 1741-7015-9-12.nxml--Acceptor
Caption: germ-line gene conversion between non-allelic regions, leading to a disease phenotype [1]; see Table **11**  De-Novo conversion events in disease [1]CFHCYP21A2FOLR1HBG1SBDS
Genes (5): CFH CYP21A2 FOLR1 HBG1 SBDS
